Paper: PMC6856173 (part 1 of 2)
Source: Rummagene, which extracts columns of genes from supplementary tables. Genes are given as human symbols even where the study used another organism, and not in the table's order.

Column: 41598_2019_53391_MOESM3_ESM.xlsx-UPInSuspension-Gene_ID
Caption: in the cells grown in suspension culture respectively (adjusted P-value < 0.0001) (Supplementary File **2**)  Supplementary File 2 - Adherent vs Suspension
Genes (518): RPL23 ECH1 TTC39C SULF1 MEIS3 RPS24 SMIM10L2A TMEM74B SOX12 POLG FGF9 RAB40B CGNL1 SDC1 TMEM131L RIMKLB HSF4 SEPTIN8 NID2 BAIAP2L1 RGS16 PMPCA ZNF558 PNPLA3 RPL3 RPS4X DDIT4 FAM193B GPX4 IRS4 MEX3B HES7 EME2 ABCA2 GSTO1 USP21 CCNG1 IGSF8 SDK2 ADAMTS2 RBP7 TMEM120A CLN8 RACK1 TBCB NUFIP2 PRAME CAMK2D BBC3 COL23A1 OTUD1 SLC16A2 MTSS1 MMAB EXOC8 ATP5MC2 PARM1 CAPN12 LCORL WSB1 CUL7 H2BC21 CPT1C SULF2 TMSB10 MIB1 B4GALNT4 PPDPF PRSS12 MXD3 TGM1 MEGF11 MKNK2 SCNN1D RPL22 MEIOC GJA3 RPS8 NUDT16 ANO8 SUGP2 VSTM2B TPM2 BTNL9 NSDHL ADAM11 SCD TSPYL2 EPHA4 RPL37 PCYT2 COL2A1 INSIG1 GPC3 PMP22 TLE3 SEZ6L2 NME3 ZFP36L1 REXO5 GAS6 SPAG7 HES6 PROX1 DIP2A CDCA7L NME4 PGM1 MYO15B COQ8A RNF125 SMTNL2 RNASET2 TMC6 COMMD6 RGS12 NAAA SIPA1L2 PLCG1 FTL AKT1 GUCA1B WIPI1 PTPRS ZNF516 MRPS26 KIT MSMO1 PGP GALNT11 LSAMP TRIM47 LSS ANAPC11 CAMLG SNX33 SLC25A28 MATCAP1 PTPN18 CDK5RAP3 RPL37A PAPLN SPRY1 ATG4B ALDH2 LPCAT4 RPLP1 L3MBTL1 RPUSD3 CBX2 CEP85 MARVELD1 RPL13A ANKRD9 TMEM8B RPL4 TPD52L1 SUCLG2 MATK EEF1A1 LRRC45 GALNT12 FBXO17 AP1G2 NT5M NACA PDGFA FAHD2A ADCY5 ALKBH7 PLEKHH2 LPAR2 PAMR1 TMEM256 CNTNAP1 SEPTIN5 GLUD1 MAN2C1 RORA CXorf38 C17orf58 MYLIP AKAP8L TCEA2 PML MDK SAXO4 COL21A1 BTG2 ZNF529 CRAT PGGHG INPP5E APOC1 ZFP14 CALCOCO2 NRCAM NPC2 SCUBE1 LIPG GLCCI1 PPM1J LRRC75B TOMM7 BCAM TWIST1 MAPK15 KLHL15 GREB1 PURB LONRF1 BACE2 TIMELESS GRAMD1A PRMT2 MTMR4 IDH1 AMBN IDH2 SEMA4G MARCHF6 LTBP2 DCAKD RCCD1 RPS27 ATP1B2 ZBTB8B KIF17 ANKZF1 SLC2A4RG NGEF IDI1 NRARP PANK4 MACROD1 HAUS5 NR2F1 ARHGEF9 ITPR1 EIF3K PSME1 NFKBID GPR63 DLL1 CCND2 COL4A6 HADHA DBI MXRA8 MOV10 EVC ATP6V1F TRIM7 SLC25A27 SREBF2 CD46 GPC2 UNC119 CRELD1 ANKRD27 RPS3A CNTROB BCL2L11 ZNF449 FKBP9 NIPSNAP1 ELOVL6 NEIL1 HAGHL TIPARP CAND2 SLC26A6 DACT1 KHNYN SUMO2 XYLT2 RNF150 GPRIN3 TRIM65 PTCH1 NUMBL HAND1 CDHR5 PHPT1 RPL7A SHISA2 ARSG PPM1K SLC44A2 EML2 DERL3 DCXR HDAC6 EXD3 USO1 RPL29 GPATCH2L ACSF2 ARHGEF25 TDP1 TMEM97 MMP15 RAB11FIP4 PLXNB1 PHYH EEF2 LTA4H PALM3 SIM2 SGSH HMGCR NAP1L1 HNRNPA1 NLGN2 SQLE TUBB2B UCHL1 SH2D5 ADAMTS7 P3H3 SELENOW SEC24D FN3K TP53INP1 VASH1 HMG20B PAN2 ARHGAP33 RPL23A SLC9A5 DHCR7 TBC1D1 PTMS SEMA4C TDRP COPS6 FOXC1 PLXNC1 PDE8B SLC27A3 CUL9 CYP1B1 P2RY1 SOD1 ECEL1 MPI QPRT RBCK1 GATM SLC4A11 LMBR1L F12 MVD COL14A1 TTC3 SESN3 ANAPC2 SIX1 ATG16L2 RBPJ SMOC1 DOCK6 RTL8C SLC39A4 NPDC1 VARS2 ERMP1 MAF HOOK2 ABCA5 AKT2 ATP2A3 NUCB1 RPL31 ADAMTS19 RPL38 SLC9A3 COL6A2 CENPH HMGA1 NFATC4 CENPX NOL3 GADD45G ZBTB12 YIF1B APOE HDAC10 MIS18A ZFP36 CCDC78 EBF4 GNAL PROCA1 MAGED1 THBS4 PHLDA1 CNTN1 RABAC1 IGDCC3 MLXIPL FDPS C8orf82 NOP53 CLK2 EME1 POLR2I OGA SLC16A14 LDLR CDKN1B RLIM COX6B1 PLEKHH3 EBP DRD4 CPSF4 HJURP PSRC1 TARBP1 EIF4B WBP1 TSPO RPS19 CDK16 DDAH2 RALGPS1 ZNF526 SYNGR1 PLAU RPL41 INPP5D MAPK12 MEX3A RNPEPL1 NGFR ICAM5 TGFBR3 HMGCS1 CPXM1 CYP51A1 SLC25A1 SCP2 TMSB4X ELK4 MAST2 PTOV1 CDHR1 RINL TRAPPC6A PDCD5 MAPT GSDMB RHBDL1 OBSCN SCRN2 CST3 COL6A1 RPL14 HSPA1A PRTG ACLY ACSS2 CSRP2 DLG4 LETMD1 RPS16 ADAMTS9 LEPR TSC22D3 GRB14 SLC22A31 URI1 MAGED2 STARD4 HSPG2 TUBB4B ZNF652 ACAT2 ACVR2B FADS2 PLEKHH1 MN1 ZNF571 SLC37A4 TRIM71 STK11 GFPT2 STK32C FBLN1 IZUMO4 AIF1L ARHGEF4 GAA HOMER2 ALKBH6 EPHA8 SAT1 FDFT1 NT5DC2 GALK1 FAM219B LTBP4 ADAMTS1 LIG3 RPS3 HNRNPA1L3 CEACAM19 LRP8 CPSF1 PIK3CD TRAF1 TRPM4 RYR1 GPRC5C RPS11 EHBP1L1 CADPS2

Column: 41598_2019_53391_MOESM3_ESM.xlsx-UPInSuspension-Gene_Symbol
Caption: in the cells grown in suspension culture respectively (adjusted P-value < 0.0001) (Supplementary File **2**)  Supplementary File 2 - Adherent vs Suspension
Genes (517): SPRY1 NME4 REXO5 NT5M GALK1 TTC39C TMSB10 NAAA AKAP8L NID2 FBLN1 TMSB4X FADS2 RGS16 VASH1 MYLIP EME1 MEX3B PTPN18 EIF4B DACT1 CEACAM19 MN1 PDGFA COL2A1 SLC16A2 LSS PLEKHH1 HADHA PALM3 TWIST1 RLIM FBXO17 CPT1C COMMD6 PROX1 ATG16L2 CDHR5 ADCY5 RPS27 GUCA1B SLC39A4 NT5DC2 RPS24 DRD4 BCL2L11 PRMT2 PRTG SQLE BCAM HES7 RPL3 STK32C HAUS5 LTBP2 IRS4 NEIL1 TIPARP GPX4 SCUBE1 RAB40B AKT1 RPS11 TRIM47 SEZ6L2 RORA POLR2I URI1 COPS6 LRRC45 TRAPPC6A B4GALNT4 LRP8 VARS2 AKT2 NGFR DDIT4 RPS3 SMIM10L2A PLXNC1 RPS4X CPSF1 AP1G2 GREB1 TBCB INPP5D TMEM256 SIPA1L2 GRAMD1A RPL29 RINL FOXC1 TMEM74B DLG4 ZNF652 CRELD1 LEPR RALGPS1 CNTN1 MARVELD1 HMGCR MAST2 ITPR1 NUDT16 TTC3 PAPLN ELOVL6 EIF3K MRPS26 UNC119 MAPK12 GALNT12 ADAMTS7 ACLY PTMS COL23A1 CDCA7L RPL37 INSIG1 SUGP2 NFKBID SLC16A14 PTOV1 MOV10 ZNF526 CPXM1 LDLR DDAH2 PTCH1 ZFP36L1 SUMO2 MAPT ACVR2B PGP TIMELESS NFATC4 BTNL9 ANAPC2 PHPT1 HSPG2 TSC22D3 GPATCH2L CYP1B1 SEMA4G MYO15B RABAC1 FAM219B GSTO1 LCORL TUBB2B RNASET2 TPD52L1 MDK IDH2 ZFP36 MATK RNF125 SAT1 ABCA2 ACSS2 CENPX ARSG SULF2 ARHGAP33 PHYH SOD2 HAND1 RGS12 TPM2 USP21 MACROD1 ZBTB8B ELK4 CLK2 ABCA5 COL14A1 SCP2 ATP1B2 ZNF449 EME2 KIF17 EBP SULF1 RBPJ MAGED2 MPI OGA SLC26A6 NRCAM TCEA2 CLN8 ZNF558 PLCG1 ERMP1 CAND2 EEF2 RBP7 LONRF1 OBSCN SCRN2 ARHGEF9 SEC24D RACK1 RPL22 CEP85 RPS3A HNRNPA1 NUMBL SLC2A4RG VSTM2B DCXR EEF1A1 HDAC10 PLAU ADAMTS1 SMOC1 KIT TGM1 PPDPF DIP2A RPL37A TDRP NPDC1 BACE2 LSAMP NRARP TSPO MSMO1 P2RY1 CBX2 IDH1 NSDHL GPRIN3 BTG2 APOE NAP1L1 DHCR7 CD46 LTBP4 FDFT1 TGFBR3 PAN2 HJURP PTPRS DBI BAIAP2L1 ARHGEF4 TBC1D1 GPR63 ANAPC11 MTSS1 MAF NIPSNAP1 NR2F1 CNTROB SEMA4C ACSF2 FAM193B RPUSD3 LPCAT4 HAGHL OTUD1 ZBTB12 PMP22 PROCA1 RPLP1 H2BC21 GSDMB PSRC1 MVD GPC2 MT-CO2 PLEKHH2 COL4A6 MXD3 MAGED1 SLC25A28 FDPS PURB TRIM65 HMG20B EPHA8 GJA3 SELENOW RPL41 SREBF2 GRB14 RPL14 CDHR1 SLC22A31 CADPS2 PIK3CD RTL8C SMTNL2 TMEM8B RPL31 USO1 MKNK2 PRAME KLHL15 MLXIPL SH2D5 PCYT2 TDP1 CDK5RAP3 NACA EVC KHNYN RBCK1 MAPK15 ADAMTS9 PMPCA SIX1 STK11 LETMD1 SLC25A27 FKBP9 EXD3 CNTNAP1 L3MBTL1 SLC25A1 GNAL MIS18A SCNN1D NME3 SDK2 NUFIP2 CDKN1B WBP1 RNPEPL1 RPS8 SPAG7 SUCLG2 PDCD5 ZNF571 P3H3 ATG4B RAB11FIP4 RPL4 PGM1 STARD4 DCAKD PPM1K LTA4H PGGHG ECEL1 TOMM7 TMEM97 SHISA2 RPL7A GLCCI1 SLC4A11 COX6B1 ADAM11 UCHL1 ALDH2 PDE8B NUCB1 ADAMTS19 EPHA4 POLG HNRNPA1L3 F12 IGSF8 HMGCS1 TARBP1 THBS4 EML2 CYP51A1 CGNL1 PHLDA1 SLC27A3 HDAC6 NLGN2 TMEM131L RPL38 AMBN SLC37A4 PSME1 GLUD1 LPAR2 LIPG EHBP1L1 CPSF4 FN3K CAPN12 RNF150 HOOK2 CALCOCO2 COL6A1 AIF1L HOMER2 RHBDL1 TRPM4 MIB1 CCND2 FGF9 INPP5E EBF4 IZUMO4 SYNGR1 GALNT11 ACAT2 ZNF529 CUL9 ANO8 ZFP14 PARM1 NOL3 CDK16 GAS6 SLC9A3 ATP2A3 PLEKHH3 HES6 GATM SAXO4 PNPLA3 ZNF516 ANKRD27 SLC44A2 ATP5MC2 ICAM5 ANKRD9 ADAMTS2 PML CST3 TLE3 GFPT2 SLC9A5 CAMK2D ALKBH6 BBC3 RPL13A CSRP2 TP53INP1 LIG3 MEIS3 TSPYL2 TMC6 CAMLG C8orf82 MAN2C1 SDC1 RPL23A ATP6V1F ANKZF1 RIMKLB TRIM7 HSF4 RCCD1 RPS16 SIM2 GPRC5C NPC2 SOD1 MTMR4 SGSH NGEF APOC1 WIPI1 MEX3A DOCK6 XYLT2 GPC3 COQ8A PAMR1 FTL CENPH C17orf58 QPRT SNX33 LRRC75B CUL7 SOX12 GADD45G CCDC78 ARHGEF25 YIF1B PLXNB1 RPS19 ECH1 PRSS12 ALKBH7 LMBR1L MXRA8 MEIOC PPM1J HMGA1 CXorf38 PANK4 HSPA1A COL6A2 NOP53 MMAB CRAT MEGF11 SESN3 EXOC8 GAA TRIM71 IDI1 SCD DERL3 MMP15 RYR1 TMEM120A MATCAP1 TUBB4B TRAF1 IGDCC3 COL21A1 WSB1 RPL23 CCNG1 FAHD2A DLL1

Column: 41598_2019_53391_MOESM3_ESM.xlsx-DOWNinSuspension-Gene_ID; 41598_2019_53391_MOESM3_ESM.xlsx-DOWNinSuspension-Gene_Symbol
Caption: in the cells grown in suspension culture respectively (adjusted P-value < 0.0001) (Supplementary File **2**)  Supplementary File 2 - Adherent vs Suspension
Genes (581): P3H2 SLC38A2 LDAH CHMP4B RBM3 SIRT1 WAPL USP38 NOP14 TIPIN POM121 INPP5A CHMP2B PNPLA4 NCBP1 MYCBP2 ATAD2 AMBRA1 APC PAK2 GORASP2 TRIM2 MCMBP TRUB1 RAB21 PWWP3B SLC39A1 LEMD3 DDX18 SLC3A2 SVIP MESD THBS1 ELSPBP1 ATP8B2 ANXA5 PSKH1 TNC ID2 HELLS ATP7A SLC38A12 PIGC KIF24 COL5A1 TSG101 FOXP1 RCAN1 GET3 DDX6 NUP50 KIRREL1 DRG1 BMP2 DNAJC5 SSRP1 PSMD12 HAT1 ZMPSTE24 BRCC3 TJP1 DLC1 CBX6 PNO1 TNRC6A TCEA1 RPF1 ERBIN UBE2QL1 LRCH2 MTOR DDX46 CPEB4 ID3 LRRC8A MKI67 ATL3 HELZ NDFIP2 MDN1 STAG1 PRKDC PPP6R3 TFPI2 AP1B1 PALLD PLRG1 DPH2 SRSF3 PFAS PRKAA1 HEG1 ATIC ZBTB40 PSG4 TENM3 PBRM1 RHOBTB3 DEK EMP2 ABHD12 CLTB BRMS1 BMAL1 KRT80 MRPS10 MAP3K2 IPO11 MLH1 ZNF664 POLR1A FAM91A1 ANKRD40 SMAD6 FZD6 HSPB8 SPTY2D1 EIF1AX TRRAP IP6K1 ZFAND3 KPNA4 CFAP44 FAM114A2 ELFN2 MITF SF3B4 STK33 PMEPA1 MTDH FAF2 E2F3 EXOSC8 TNKS2 FLG JMJD1C RAB10 POLA2 UTP4 IRS2 RSU1 GOLIM4 TRMT6 UGGT1 PPP1R12C TMEM222 CCDC50 RIF1 NIP7 KRT8 B4GALT1 SLAIN1 SLC38A9 MPZL3 TSSC4 ARMCX3 KIDINS220 THAP12 DLG5 VARS1 HRAS AMMECR1 TM9SF2 TIMMDC1 HNRNPU ANKRD11 TMEM33 ZNF777 CDC6 PPP6C HLA-B BICC1 GPATCH4 TIMM44 SAMHD1 PSMD7 HARBI1 ENOX2 KLC2 PIP5K1A SPCS2 EFNB2 TIMM10 PROSER1 CREBBP ALKBH3 PLAGL2 ASRGL1 ZBTB2 NUDT5 GPT2 NOC4L RSF1 MGME1 ZNF480 UBE4A ALG14 GATA2 TFDP1 ZNF468 PES1 ANKRD1 CLEC16A NCAM1 CSDC2 RB1 DDX21 CPSF7 GRB10 PRMT3 NSF SLC66A1 ASXL2 ZIC5 POLA1 TXNDC9 ZDHHC5 TXLNG HIVEP3 CTR9 UBIAD1 ZNF551 EFR3A MFAP3 RAB35 ASCC3 ZDHHC16 RNASEH2B SLC7A1 MRPL1 PPME1 TOR1AIP2 CHAC2 HNRNPM PRPF19 CHIC2 DNAJC11 PAK1IP1 FAM32A LIG4 ZFP91 CDC42EP1 BDP1 MAP1LC3B RANBP2 MCM3 RBL1 HNRNPK ABCB1 YTHDC2 TASOR2 CHM ATE1 NEK4 SLC35F6 ZNF37A C11orf58 TCTA PPP1CB ALG8 CEP104 FURIN SLC43A1 SETD2 ZFX SAMD11 SHOC2 SNX19 SETD7 SPDL1 PAX7 OLFM2 TMEM127 CLN6 TSPAN6 SYNJ2 SMC2 XBP1 RRP12 NSUN2 ALX4 ARCN1 YAP1 ACTBL2 CNOT10 PPP6R1 CAMSAP2 LTV1 PSME3 ZNF644 TBCEL PPP1CA HIF1A GON7 LCLAT1 RNF40 TMEM98 SLC25A32 ZNF544 PHIP EMC10 USP1 EXOC6B HSPBP1 TTL ID1 APBB1 TRAM1 LAMB3 EP300 PSMD14 EPC2 DHRS2 GPRC5A RPL7L1 RTN3 ZNF134 ZNF776 UTP20 NXPH4 OGFOD1 UTP25 SUSD5 NDST1 EGR1 CNOT1 TES LYPD1 MRTO4 EML1 CD2AP ZNF324 SLC1A3 CYLD RAI2 BCAT1 KDM2A KDM6A POMT2 MRPL49 ASF1A MCM5 BAZ1B RFWD3 ZNF584 ATP5PB RPAP2 ATP6V1C1 HSD17B12 E2F8 CCDC86 NAA40 SKA3 ATP6V0D1 NUP98 PUM3 PLS3 CA2 CHPF2 SLC39A14 SLC35G2 HCCS CHUK PHAX GSPT2 PPP1R11 ZFHX4 SFXN5 LBH PLAT ALKBH8 EIF4G3 ETS1 TK1 CARS1 MBNL1 PGAP6 GBA1 CTCF LIMS1 SENP6 BMPR2 LARP4 HSPA4 TFAM ASCC2 TAF2 RPP30 STX3 AIMP2 SPIN1 PAIP1 TRIM5 WASHC5 DNAJB12 MICALL1 SOAT1 LMTK2 GNA11 KRT18 RNF182 PCYT1A TEX261 KCTD3 PPP2R5E MDC1 PDPK1 CASP8 JAM3 GTF2H1 CUX1 C14orf132 KMT2A RAB39B DARS1 USP2 ACP2 MYBL2 MSX2 SPRYD3 ARFIP2 UPP1 VPS18 NFKB1 GNL3L NCAPD3 ABCF2 RBM47 BCCIP CLPTM1L RIMS4 SLC35C1 SF3A1 PSMC5 POLR3H ERVK3-1 DHFR FAIM TRIM44 FKBP5 SKIL PDZD8 DUSP2 DOHH OSBPL11 IFT56 ATP6V0B ZNF274 STARD7 UBL3 TRIM58 MLLT1 TNPO1 ZMAT1 RRS1 FJX1 SORT1 NUPR1 GOLPH3 SUZ12 ARID1A SLC7A5 SMIM13 SWAP70 ACER3 EIF6 BOD1L1 BROX CYB561A3 TMTC3 EEF1A2 IGFBP7 CABLES1 ATG2B AFF4 WDR43 TM9SF3 KRT17 CLTC DCBLD2 ICMT TAF3 PHF20L1 SENP2 FEN1 UBE3C STS PSMC3 ZBTB38 SORCS1 ZNF580 ATMIN KIAA1217 SLC46A3 TEAD1 PPFIA1 MARK2 ZNF614 BEX5 CDC73 AGA UMPS NUP160 PRKCB WAC PINX1 SERINC3 INTS5 FN1 CHMP1A HM13 MED13 MTA2 DHRS3 C2CD3 ARL13B RRP36 CCDC47 FLNB MAU2 PLEKHA6 DGKZ MACROH2A1 PRR22 WDR1 TARS1 API5 TTC1 TAB2 HPS1 ABCC1 PICALM TFB2M DIAPH3 PRIM1 CDC45 SIRAL1 RRP7A RB1CC1 SLC4A2 SLC27A4 KIFC3 CDK2AP2 MCFD2 SYTL5 AP2A2 PKN2 KLF10 URB2 CLDN1 RNF185 GTF3C4 TMEM209 MOSPD1 FANCC ZW10 XYLT1 BYSL F2RL1 SPAG1 TMX2 USP47 TDG QTRT2 FAM13B TRIM26 NOL11 RPF2 MLXIP AP4E1 DCPH1 CPPED1 ACTR3 IGF2R LDLRAD3 YWHAB VTI1A ZSCAN22 POLR1B COL12A1 SMAD9

Column: 41598_2019_53391_MOESM2_ESM.xlsx-UPInKO-Gene_ID
Caption: samples against all the GLUL−/− samples, pairing the culture conditions in our analysis, where 9**1**  Supplementary File 1 - WT vs KO
Genes (851): CCNY MID1IP1 STC2 CDC7 TIMMDC1 RNF138 FAM162A TMEM128 PCYT1B SNAI2 CDK2AP2 PRRC2C SND1 SEC31A FAM193A OSBPL11 TNPO1 ZNF589 B3GALT9 LAP3 BYSL ALG5 MEX3A ZNF692 VILL TMED8 UBR5 PRPS1 CD320 SCN4A SLC12A8 DAZAP1 KLF12 MGMT ARMC1 STK40 RPS2 SLC35B4 TGDS STUB1 PAK1IP1 POLR3D DOT1L NET1 SORD RNF2 DMC1 CETN3 MTHFD2 UCK2 LTO1 ST6GALNAC4 DNAJA3 SLC50A1 DDX6 PTPRS PRMT3 DRAM2 CARS1 CA2 CSNK1G3 ARMCX2 GPAT3 UBE2D3 MTREX CDC14B MCM2 HIRIP3 RBM26 CYB5B DCUN1D5 XPO6 ANKRD17 HOXA5 C11orf58 NBN CWC27 MGME1 NFKB1 ANP32B LARP4B EIF1B SLC39A1 ZCCHC9 TMEM165 POLR3B TBX3 GSS ZFAND1 COTL1 COPS5 IPO11 GPN3 LMBR1 ZC3HAV1L TMEM216 RBM20 ZNF768 NDFIP2 ESYT2 PRKG1 MYBL2 KYAT3 RPRD1A INTS13 ADK GRSF1 ELP4 TOMM70 EIF2S2 XPOT MBNL1 RB1CC1 GEMIN2 DDX10 ATAD1 KLF16 CUTC SLC6A15 SREK1 CCNI FAF1 ERLIN2 PDZD8 CRLS1 TMEM161A FJX1 ARFGEF1 WDR41 ALKBH3 NKRF BCAT1 KMT2A NUDT11 RAB3GAP1 SOX21 MRPS10 MTBP PAICS EDA2R IQGAP2 DCP2 TAF4B TSEN15 AASDH MTHFD1L ZEB2 TMEM47 HNRNPK DIAPH1 BCOR MYC CDCA4 ZSCAN30 PLPBP MAP1B ABCF2 PALD1 SRPRB HMBS METTL5 SUSD5 AGAP3 GORASP2 ZNF496 ABHD10 NDUFA8 NUPR1 GSTM4 DTD1 CNOT4 ALDH1L2 HIKESHI MRTO4 ECPAS IARS1 CHTOP MRFAP1 ADD1 COQ2 LYRM7 TRIM24 DIAPH2 CCDC25 LTAP1 CLCN4 BTNL9 NEK1 ERN1 QPRT ZIC5 YEATS4 TMEM109 RBM33 CDK6 LPAR3 RPP14 CACNA1H ITPRIPL1 SRP72 PPARGC1B VPS4A ATAD3A DFFA SLC25A25 TRIP6 WAC SLC7A5 SKA3 MND1 PCGF6 GTPBP3 SARS1 UBE2V2 UMPS ARL6IP6 NOM1 FAM241A STMP1 GATAD2A ZNF703 RPL7L1 EN2 NIFK RNF125 PSMG3 P2RY1 MACROH2A2 IBA57 KHDRBS3 GRIN2D TERF2 TBC1D4 ASS1 ESRRA GPR155 BCCIP CUEDC1 GSR MPHOSPH6 ANAPC13 ALX4 CYRIB POLR3A CDC25A SLC37A3 BORA GTPBP8 SPATA18 MRPL16 RAD23B POGLUT3 ANK3 BABAM2 PRKX CDX2 CLCN3 OTX2 NOP14 NFKBIA DCLRE1A COX18 IGDCC3 TMEM33 NDUFAF2 EIF2B2 UGDH TRAM1 MCM10 MRPL2 PPIF ATR PFN2 RAD17 PRCC POLR1F CTSF FAM169A MRPS33 MED30 NUDT16 TMA16 ASH2L CHIC2 SPMIP5 SSU72 ARFIP2 NHLRC2 HLTF TFB2M HK2 ZMYM1 PHYKPL PPM1G GALNT18 LTBR TOR2A MRPL1 GSTK1 RAB28 ARMCX3 PPM1K ADCK1 GALNT1 DDR2 GATA3 IMMP1L AGK ECHS1 GTF2H2C MMACHC FRA10AC1 SRM RPF2 GNG7 C9orf40 TMEM177 CRYGD CREM REEP4 PTCD2 SLC39A14 PIBF1 TCEAL9 RAP1GDS1 PABPC4L PREPL PLAC1 TAF5 WDR3 PNPT1 EIF2D BARX2 FARSB PDCD6IP PRPF38B UPF3B MAPKAPK3 PTP4A3 NTPCR CTH NLN CASP8 NUP205 LUC7L2 CMSS1 DDX21 LETM1 CPSF2 ARHGAP22 MRFAP1L2 POU4F1 HNRNPU PCK2 N4BP2 MRPL42 SLC7A1 FCF1 TARS2 NUP160 SLC30A5 SLC25A32 NDUFB9 HTT ARMCX5 RSL1D1 LSM6 HEATR1 KLHL8 NRG1 SECISBP2 WDR12 SCART1 SLC43A1 CNPY1 PDCD4 KMT2C C18orf21 CBL MARK2 EPHA3 DUSP7 QTRT2 OARD1 SH3PXD2A RELB GATAD1 BBX SFMBT2 CCDC6 NCAPG2 CREB3L2 GAR1 PIK3R4 PREX2 ZFX PHGDH CIRBP TMEM39B UBE3C ELP2 MINDY3 TRIM44 SDHAF4 TAFAZZIN MTIF2 NIPAL2 CEP95 SRRM1 TOR1AIP2 DNAJB6 GTF3A PA2G4 SLC25A43 ABCE1 MRAS RNF170 UNC5B R3HCC1L TTL RIN3 HSF1 CMTR1 OGT IFT56 CBS IFT46 GARS1 DESI1 NCAPG MRPL48 ACTR3B RPP30 TCOF1 PPA1 NUP54 PPAT NAT10 OBI1 HAND1 CTR9 CCNA2 FUOM XBP1 POLR1B GNL3L GPT2 MRPL3 POGLUT1 HELLS FNTA SSR3 PDCD11 FLG RBM18 TMEM185B VAV1 TLCD5 PLEKHJ1 DUS3L ZIC3 OAZ1 TRPC1 PNPLA4 TAF3 PPP1R14B RPS23 DZIP3 NUB1 HACD2 CDIP1 DARS1 MRPL15 ASCC1 TLE4 MAFG ATE1 RAB3GAP2 DHFR CHEK1 MCMBP VPS26A ATIC FANCC MAPK15 NOC3L PRKRA PI4K2B TCEAL4 MRPS14 RFX5 TIPIN PSMD14 THAP6 COA7 HSPA9 NEFM CYB561A3 AVEN TSHZ2 RCHY1 CZIB RIDA ANKRD40 BPNT1 TTC7B CARM1 DESI2 IFT57 FAM120A TBL1X NUDT5 PPRC1 TMEM38B CHRAC1 ZNF503 MYCBP2 TCEAL8 CDC42EP1 PTER AP1M1 GPC6 BEX5 XRCC2 RIOK1 CCDC86 PPIP5K2 SMIM19 QDPR RNASEH2A SINHCAF RPRD2 VPS37C PRAME MEPCE ZNF282 ATG4D WAPL KPNA1 PYCR2 ACSS3 TWNK MXD4 PCF11 DUSP2 CDK8 CNOT10 BEX4 RAD23A WDR18 ZC3H6 TFDP2 TASOR2 DCTPP1 TMEM65 MZT1 EBF3 ATP8B2 RASSF1 FAIM FSAF1 DNAJB12 HM13 EPRS1 CNOT1 MPV17 GPR180 MRPS16 SLC30A9 BMI1 LMNB2 DIS3 NCDN SLC1A5 PIP5K1A TGIF2 TATDN1 MCEE ALKBH2 MACROD1 WHRN MAPRE2 ETFA BIN1 GYPC DENR PPP2R2A ZFP91 FAF2 GNPNAT1 AARS1 MNAT1 DCAF16 ABCA1 UTP4 SMC3 VBP1 AHCTF1 RIOX2 FAM204A CCAR1 KLC2 EYA3 RSU1 MGST1 SSRP1 CDCA7 MECR WRN CPOX TMEM39A CLASP2 SREK1IP1 HOXC10 SMYD3 HK1 CDC42EP2 PRR3 SFXN4 NAA50 ARL13B MORF4L2 TSPAN6 STAT6 LPAR6 FAM174C YIPF2 KDM7A FIP1L1 COMMD6 HIPK2 DDX50 ASNS TCAIM LYPLAL1 PRKAB2 MAP2K2 HS1BP3 ZNF783 GPR108 RUVBL1 ARCN1 SNX2 MTPAP RUFY3 TEX261 CACNG8 FGFRL1 JAM3 NFXL1 SLC3A2 PFKFB3 ZNF22 NANS PCNP GTPBP4 PDS5A GSTM2 ARMCX4 KLRG2 AP3D1 UBE2K MRPL13 MDC1 HAX1 INTS3 RHOBTB3 CCNH SERP1 SCFD2 DECR1 TARS1 LYAR UPF2 ASB13 MYDGF BRD4 TMEM135 SKIC3 RBM23 MMGT1 MRI1 TRMT1 RTL8B CFAP263 ALG13 NMRAL1 NFKB2 BEX3 CHTF8 CDV3 CEP57 GATA4 VPS28 GRPEL1 UCP2 ZBTB38 MRPL54 GATA2 TBC1D31 THOC2 FH ZMAT1 ESF1 SLC8A1 SLC7A2 FBXL3 HOXD13 AK2 SH3D19 NPAS1 RHOQ INTS8 ROBO2 RPF1 ELP3 MDM4 RRS1 TMUB1 PKN1 BOLA3 LARS1 DBT SLK NHLH2 DDIT4 MCM4 SMAP2 COMTD1 YARS1 SLC35F2 RADIL MCM6 ATF6 SPATC1L HERPUD1 YME1L1 SLC13A3 AKIP1 TMEM209 AIMP1 MSX1 CYC1 CHD1 MIX23 LACTB2 EDEM3 PPA2 GYG2 MORN4 RAB2A DYNC1LI1 KCTD3 EXOSC8 DLAT C5orf63 LRR1 IQCB1 SEPSECS ZFP36L2 RAC3 MTDH PRKAR2A CPSF7 NME6 EIF4EBP1 EMP3 BNIP3 LARP1 YTHDC1 ZCCHC8 CLN5 SLC6A11 SLAIN1 GPATCH4 DLX2 PYCR1 SYTL5 DUSP9 JPH1 TAF2 TIMM44 MRPL58 ZNF239 KPNA4 NOB1 CHPT1 CANX PRDX5 VRK1 RAB39B GGPS1 FAM199X TRIM71 TMEM192 SLC68A1 PRKDC MAPK1IP1L CHUK DPF2 PPIG NAA15 RABEPK PHYHD1 OCIAD1 SPRY2 ZNF274 CUL1 PLS3 MOSPD1 SULT4A1 HSPA4 AMER1 MTHFD1 LRATD2 HCCS PRTFDC1 SLC4A2 GATD1 EIF3A CASP2 DOCK3 NUP37 STRBP ATL3 ZNHIT6 ZC3H14 PROSER1 USP2 COPA SLC1A3 NIP7 GPRIN3 TFAM RFC1 ARL10 NUCKS1 WDR43 POLA2 SULT1C4 USP47 ZNF777 PAQR6 ANXA5 ZC3H8 SLC35G2 NR6A1 RSF1 CHD7 SP9 NKX2-5

Column: 41598_2019_53391_MOESM2_ESM.xlsx-UPInKO-Gene_Symbol
Caption: samples against all the GLUL−/− samples, pairing the culture conditions in our analysis, where 9**1**  Supplementary File 1 - WT vs KO
Genes (847): USP47 NUP54 RIN3 RAB28 OAZ1 COPA HELLS SKIC3 TCEAL4 TWNK SLC13A3 GSR SPATA18 PRCC MAPRE2 KMT2A ETFA FSAF1 MGME1 RUVBL1 TMEM109 NDUFA8 PHYKPL SLC37A3 MRPS10 OCIAD1 NUB1 SULT1C4 MRPL16 ALX4 MAP1B LAP3 MRFAP1 SINHCAF PIP5K1A AVEN ECPAS INTS13 EN2 MTHFD2 DOCK3 DECR1 SCART1 CDK2AP2 CEP95 GAR1 CCNH PRKAB2 NTPCR BCCIP COX18 N4BP2 TASOR2 GATA4 CYRIB XBP1 NUP160 RAP1GDS1 DRAM2 ATG4D SSU72 SLC1A3 CDC25A RASSF1 ESRRA ARMCX5 DZIP3 GYPC NOC3L ALKBH2 RCHY1 RPP14 ARHGAP22 CDC7 RFX5 CCNA2 GPR180 NHLH2 CDK6 PABPC4L CWC27 FUOM COPS5 ZFAND1 VPS4A PPIF TMEM209 DCUN1D5 KLRG2 EIF4EBP1 HM13 SECISBP2 TMEM39B COA7 BRD4 UMPS ZIC3 PTER AP1M1 RELB PYCR2 DFFA RAB2A SRPRB DDX10 FAM241A SREK1 TFDP2 NOB1 CHIC2 INTS3 ERN1 DLX2 DDX21 CCNI LTO1 TAF4B CTH SLC35B4 ELP4 NIPAL2 ARL6IP6 BEX4 DOT1L PNPLA4 CYB561A3 GPAT3 SSR3 RNF2 XPOT SH3PXD2A BNIP3 ANK3 IARS1 RPF2 ATAD3A AARS1 PTCD2 CMSS1 MIX23 WDR18 TSHZ2 PPA1 MRTO4 WDR12 ATF6 NUP37 RNASEH2A PRPS1 PCYT1B PRKX CREM ALKBH3 DENR RAB3GAP1 DDX6 PRR3 LETM1 PKN1 UGDH AP3D1 MOSPD1 PHGDH ASB13 COQ2 MYDGF RBM33 ZMAT1 GTPBP8 ATIC ROBO2 MRPS14 TMEM39A RAD23B UNC5B MSX1 POGLUT3 MAPK1IP1L ZNF503 PPM1K TMA16 RBM23 MYC MRPS33 RUFY3 LSM6 USP2 MRPL42 NDUFAF2 CNPY1 NCAPG2 VPS28 NR6A1 UBE2D3 CHTOP NUDT11 SND1 DAZAP1 CD320 TMEM33 HNRNPK TRIP6 ZFP36L2 NDUFB9 RPL7L1 SLC30A9 ATP8B2 HIPK2 RPRD1A EDEM3 BIN1 TOR2A NME6 TCEAL9 NLN ABCF2 ZNF496 TRPC1 ALDH1L2 MMACHC ANAPC13 MNAT1 PA2G4 PAQR6 DESI2 ZEB2 CARS1 CASP8 GPN3 MTDH TCEAL8 TMEM65 CNOT1 POLA2 WAPL SH3D19 CBS NCDN MDC1 GPATCH4 ZFX PALD1 TSEN15 SNAI2 SLC35F2 SMIM19 ELP3 MARK2 NET1 DNAJB6 RBM18 SLC25A32 ANP32B ZMYM1 ZCCHC8 RIOK1 ECHS1 RNF170 MACROD1 GTPBP3 MCEE HACD2 DCLRE1A HSPA4 DLAT BMI1 MPV17 AKIP1 RFC1 RSU1 SLC6A11 VILL PCF11 BABAM2 TMEM165 PPRC1 PPIG ZNF274 MRPS16 RPS23 FAM193A NDFIP2 TARS1 PDZD8 TMEM216 RHOBTB3 ZNF768 NUDT5 DDR2 CDX2 CUL1 HCCS SMYD3 RNF125 FAM162A PREPL LMBR1 CDC14B C9orf40 THOC2 RABEPK POLR3A NKX2-5 NUP205 PFN2 NFXL1 NEFM SOX21 SLC6A15 SEC31A TNPO1 VAV1 ST6GALNAC4 ABCE1 ATAD1 MEPCE RBM26 MRI1 TTL HIRIP3 MMGT1 GATD1 P2RY1 EYA3 DDX50 MAPK15 AMER1 DARS1 PNPT1 PPP1R14B MACROH2A2 PRKAR2A MTIF2 BBX ZNF777 FAM169A NOP14 ZNF282 YEATS4 SFXN4 FGFRL1 CDCA7 MORN4 NIFK PREX2 NUCKS1 OGT UBE2K LARP1 B3GALT9 MRAS RAB39B TGDS SLC12A8 CBL CDK8 ADCK1 SCFD2 KLC2 IQGAP2 ANXA5 MTHFD1L REEP4 SREK1IP1 KLF16 FRA10AC1 TMEM177 SLK ACSS3 UBE2V2 MYCBP2 MID1IP1 EIF2S2 EIF2B2 CLN5 GATA2 HOXA5 METTL5 GGPS1 QPRT GALNT18 WRN CUEDC1 FAF2 TEX261 SLAIN1 FIP1L1 NFKBIA GNPNAT1 CHD7 TRAM1 KPNA1 FAF1 PTPRS MRPL2 FAM174C RHOQ TGIF2 NPAS1 CTR9 SPATC1L PFKFB3 TBC1D4 RNF138 BOLA3 SCN4A KLF12 JAM3 BYSL GATA3 PRAME IPO11 NUDT16 FNTA CPSF7 GORASP2 DPF2 MBNL1 LRATD2 YME1L1 FAM204A HS1BP3 ATR ASS1 INTS8 DMC1 MAP2K2 GSTM2 TMEM185B CNOT10 NAA50 FCF1 ZNF703 EIF1B GYG2 GRIN2D DCP2 ZFP91 LACTB2 SLC50A1 RADIL SNX2 VPS26A MCM4 HSF1 PYCR1 ERLIN2 GPR108 PPARGC1B UPF2 DIS3 CCDC25 PSMG3 PRKG1 EPHA3 CANX MAPKAPK3 KPNA4 ZNF589 CHUK RRS1 RAD23A PPM1G ARFIP2 FANCC CEP57 TBX3 STRBP CREB3L2 DESI1 TRIM71 SRM ZNF783 IGDCC3 SLC39A14 TOR1AIP2 POGLUT1 MYBL2 HEATR1 SLC68A1 HOXD13 TATDN1 R3HCC1L GATAD2A NEK1 WHRN DNAJB12 CDC42EP1 LPAR3 SPRY2 ZSCAN30 CLCN3 ASNS TLE4 TRIM44 FBXL3 CETN3 MAFG CHEK1 SLC35G2 TAF2 IFT46 CCAR1 TSPAN6 CPOX SDHAF4 KLHL8 CDV3 ANKRD40 GNL3L PRPF38B MRPL15 CZIB BPNT1 PRMT3 DBT SPMIP5 OARD1 VPS37C GTF3A BCAT1 SP9 NAA15 SSRP1 IQCB1 ZC3H8 ALG5 RIDA TIMMDC1 TAF3 KDM7A CFAP263 ADK PIBF1 GALNT1 TMEM128 HMBS DCAF16 NKRF COMMD6 ARMC1 LRR1 MINDY3 MECR CNOT4 DDIT4 ARMCX2 GPR155 CCDC86 CACNA1H PRKDC PHYHD1 RB1CC1 SRRM1 AGK MRPL54 ADD1 SRP72 PRRC2C SLC7A1 NMRAL1 LTBR TMEM38B SFMBT2 NAT10 VRK1 MRPL1 CDCA4 HOXC10 TRIM24 ZC3H6 SLC1A5 HTT SORD TBC1D31 ZCCHC9 ARMCX4 TMEM47 CRYGD EDA2R SYTL5 CCNY EBF3 PCNP STUB1 PAICS GTPBP4 HK2 ACTR3B MTBP PPA2 THAP6 IMMP1L SMAP2 MTPAP OSBPL11 TFAM CLCN4 AK2 SULT4A1 CYB5B ARL13B FARSB RAC3 DUSP2 ITPRIPL1 TOMM70 MCM10 ESF1 SLC3A2 CACNG8 LYPLAL1 ARL10 UPF3B MTHFD1 DCTPP1 RPF1 POLR1F CHTF8 SLC25A25 ZNF22 SKA3 CMTR1 NFKB2 SLC4A2 PRDX5 POLR3B PPAT UBR5 CA2 MXD4 PI4K2B RSL1D1 TMEM161A IFT56 EIF3A LYRM7 UCP2 NFKB1 SLC30A5 CTSF WDR41 FJX1 BORA ELP2 ZC3H14 QTRT2 PDCD4 KMT2C BARX2 TMED8 ABHD10 SEPSECS DNAJA3 ARMCX3 YIPF2 HERPUD1 TMEM192 ARFGEF1 LUC7L2 LARS1 MRPL58 SLC25A43 NRG1 CASP2 ZBTB38 PRTFDC1 TMEM135 UCK2 PLS3 ARCN1 GSS LMNB2 CHPT1 VBP1 CRLS1 EXOSC8 XPO6 CUTC GSTK1 HIKESHI CDC42EP2 MGMT PPP2R2A OBI1 OTX2 MRPL48 PDCD6IP TTC7B HLTF ABCA1 SMC3 PAK1IP1 MEX3A PTP4A3 HAX1 POLR1B TAF5 ASCC1 GPRIN3 DTD1 TERF2 C18orf21 NHLRC2 POU4F1 RBM20 RTL8B PDCD11 EPRS1 STMP1 MND1 STC2 PLEKHJ1 SLC39A1 KHDRBS3 STAT6 PRKRA CIRBP PDS5A IBA57 NANS TCOF1 EIF2D GTF2H2C RPP30 QDPR STK40 MPHOSPH6 GPT2 KCTD3 RSF1 HK1 MED30 SUSD5 GSTM4 PROSER1 DUSP7 C11orf58 ZC3HAV1L DYNC1LI1 CHRAC1 TFB2M TARS2 UBE3C FAM120A DHFR IFT57 SERP1 RAB3GAP2 CCDC6 WAC TRMT1 GRSF1 LARP4B RIOX2 PCK2 CARM1 MORF4L2 JPH1 SLC43A1 MTREX GATAD1 NCAPG RAD17 DIAPH1 LPAR6 LTAP1 BTNL9 ATE1 PLPBP DUSP9 CHD1 COMTD1 ZNF239 MDM4 PLAC1 WDR43 HSPA9 AGAP3 HNRNPU FH WDR3 SLC7A5 ASH2L NUPR1 CSNK1G3 RPS2 YTHDC1 GPC6 ANKRD17 SLC7A2 ZIC5 BEX5 SLC8A1 FAM199X MCM2 AASDH MRPL13 CPSF2 EMP3 MCM6 ATL3 CYC1 GEMIN2 DUS3L TIPIN PCGF6 CLASP2 AIMP1 GNG7 FAIM TCAIM ALG13 PSMD14 BCOR ZNF692 TLCD5 TMUB1 UTP4 MCMBP MRPL3 AHCTF1 ZNHIT6 DIAPH2 ESYT2 NBN GRPEL1 FLG BEX3 NIP7 RPRD2 CDIP1 COTL1 KYAT3 NOM1 TBL1X MZT1 PPIP5K2 TIMM44 HAND1 YARS1 POLR3D LYAR MGST1 XRCC2 C5orf63 PIK3R4
